Paper: PMC6913270
Source: Rummagene, which extracts columns of genes from supplementary tables. Genes are given as human symbols even where the study used another organism, and not in the table's order.

Column: peerj-07-8143-s002.docx-0-Gene
Caption: using the formula 2−(SΔCT−CΔCT). The primers used in the present study are listed in **Table S1**  Primer sequences for RT-PCR  Click here for additional data file
Genes (12): ATF4, DDIT3, ERN1, GAPDH, IFNG, LIF, POLG, POLG2, SOD1, SOD2, TFAM, VEGFA
